Gene lists read by software from the paper's tables and supplementary files (Rummagene). Names were converted to human gene symbols, whatever the organism studied; row order is not kept.

Genes (10): GAA, GCA, GCG, GGCT, GGT1, GLS, GLYAT, GUCY2C, ITGA2B, QPCT
Column: oc4c01623_si_001.pdf-0-3-_2

Paper: PMC11758376
